Paper: PMC4251685
Source: Rummagene, which extracts columns of genes from supplementary tables. Genes are given as human symbols even where the study used another organism, and not in the table's order.

Column: 12979_2014_19_MOESM2_ESM.xls-Sheet1-Gene
Genes (1468): DEFB108B PNLIPRP3 RTBDN TDRP ACACB AKAP6 TIMCC TSR1 DHX37 DPP8 HOXC6 SIPA1L2 PRSS2 GLI3 STXBP1 PDE5A ZNF799 PRAMEF11 CDHR3 BTBD1 PCDHGC5 FMO2 LMAN2 NKX2-3 ADGRV1 FAM20C POMZP3 ZNF804A A1BG DBT CROCC AKAP4 POLD1 TMEM82 ATF6 CELA2A CLCNKA ZNF91 PCDHB2 MMP9 TPTE GHDC PLXNA3 IFITM2 KIF19 IFNA4 IL22RA1 DNAH2 TSPEAR UTP25 ACOX3 KCNG4 KIDINS220 SALL3 SMUG1 SEMA4C MBD3L3 HYDIN TMEM132B ZNF83 MRPS6 MYOM3 TRIOBP KRTAP10-10 SFTPA2 MTHFD1 PPP6R3 VSIG4 PPM1M HEATR5B NLRP5 DDX18 CARMIL3 LARP1B HLTF ATG9B NPAP1 PLXNB2 SETD1A AQP12B TENM2 ZFHX3 FANCM TXNDC11 E2F3 LAMA3 ADA2 ADGRF5 OR4K13 AGBL4 TRAPPC11 ZNF808 ZMYM2 APOL4 LILRA3 ADRM1 SIRPG ANKAR PPP1R1B HSPA12B NADSYN1 PCDHB14 SIRPA BLK ARHGEF25 CSHL1 APOB ARAP1 POTEE ZSCAN10 MTHFD2 KRTAP2-4 SNX29 CAPG ITGA11 SPG11 HR TOP3A TRIM51 SLC27A5 NBPF1 CATSPER3 HIPK3 ERCC6L2 PAN2 PINK1 FUT7 ATP4B KRT31 ZFYVE21 TCF3 SYCP2 KCNJ9 CYP24A1 GALNT14 CPA6 PSAP DNAH9 SLC6A4 PLXNB1 CADPS ASB10 AGBL2 PGAP6 OR51E1 JAG2 RNF123 KLHL25 GALNT9 HSPA4L PRX PAEP CYP2S1 TADA2A PIGN PDCD6IP EYA3 DDX11 GTPBP2 CYP2A6 ZNF445 TDRD6 CFAP92 KRI1 FBXO2 ALG10B CPAMD8 CCDC144A NBPF9 DMXL1 PTPRH KIAA1217 EME2 TTC21A HCAR3 FAM90A1 GLIS2 COL6A3 TUBA3E SLC36A3 SPEG CASS4 ALOX15B KTN1 CXCR1 ALDH8A1 NFX1 MACF1 WFS1 CRIPTO CELSR2 LYZL1 VCX2 CCDC73 DNAH7 PLEKHG2 GUCY2D CDHR4 GGT6 SHOC1 TRMT1L TMC6 FRG2B SMARCA2 KNOP1 TFRC FAM162A BMP8B CGRRF1 MYB LCE2D OBSCN KRTAP5-2 CCZ1B MRRF CSMD1 PLEKHS1 ZNF607 PARP4 PKDREJ FBXO24 PCDHAC2 SHPRH IFNW1 TMC3 DDO OR10H5 CFAP410 STEAP3 PZP ACR RIN2 C5 ZNF560 OR5K2 ARHGAP4 ZNF735 CHDH CYP2A7 ASXL3 KRTAP5-5 LILRB3 TERT RAB34 RHCE IL12RB1 RPUSD4 GINM1 SLC43A2 TSLIG3C GNG10 PIGW TBC1D9 LCE1B RIMBP3 CAPN12 FGF5 CORO1B PCM1 KRT72 DMP1 KIF24 TSPYL4 CRYBA4 AKR1C3 CATSPERT KAZALD1 VIT TSGA10IP BAHCC1 AKNA C1RL MXRA5 FURIN CEMIP IQCE TIE1 DOK1 MAGEB18 PCDHB13 KRT78 RP1L1 TTI1 DAZAP1 GPR146 CDC27 COL7A1 AKAP8L IRAG1 DCHS2 GCKR OGA RECQL SLC35E2B LAD1 ZNF600 EPAS1 JDP2 HSPD1 GPR152 SLC4A7 CHAD TNP2 TAGLN2 FCGR2C CCDC27 MEFV TEDC1 PPP4R1 SPATA31A3 F11 MUC16 KRT10 LRBA KIF4B RC3H2 TGM3 DGKZ USP17L1 PRDM9 VAV2 CYP4F11 SLCO4A1 TCHH SON ZNF621 MOXD1 PRRC2B KRT74 PGAP3 RELL1 NCOR1 EFHC2 ZNF442 ABCA6 KLHL40 EIF4ENIF1 USH2A ABCA9 ADAM21 PDZD2 RHD PGBD3 CYP3A5 SNX33 PLD1 ITGA7 MTO1 NEURL4 ADD3 PNPLA2 TYW2 CHI3L2 PRSS41 WDR1 QRFPR C7orf33 SMC1B RIOK2 SP140 PCDHB8 SULT1A2 PAF1 ASCC2 TAAR5 ZFHX4 AK2 PMS1 IRS2 KNDC1 PRB2 TSSC4 OR1F1 CPA5 VPS13A IAPP CEP170B SKI CYP4F2 NPPA KRTAP19-3 SLC9A8 PCDHGB5 KRT26 PRUNE2 NUP188 SETD1B KRTAP10-1 OBP2A TPSAB1 CDH24 AHNAK2 ZMYM3 MYH13 CLIC6 OR5K4 GAGE12J MAP3K12 EPHX2 TNFRSF11A MYLK NLRP12 MYH4 HP PKD1L2 NLRP4 SCN10A ZNF701 EFCAB7 RGS3 LOXHD1 TECPR2 FER1L5 PDHX MUC20 LRRC56 MRGPRX3 SRRT FMN2 ARAF DDRGK1 YJU2B ZSCAN25 LRRIQ1 MROH2B STX16 STXBP5L SACS LPAR6 ELOVL5 DNASE2B MUC12 MSH3 SUSD2 STAB1 TANC2 MCM3AP ZNF717 KBTBD13 CCT6B ZFYVE26 FAM186A AQP12A KRT8 SLC35D3 MRPS7 ZNF532 CARMIL2 INSR SPMAP2 ACTRT2 MYH9 PM20D1 ZNF880 AP5Z1 NLRC3 BMPR1A SSUH2 OBP2B PCDHB9 ZNF493 BTN3A2 DCTN3 ZNF248 NUP153 ALPG BMS1 SLC45A1 PLA2G4E SAMSN1 FAM187B BRINP2 VXN TARS3 SLC38A10 ANAPC1 ZNF470 SLC26A2 TRPV4 BOD1 TTN ATXN2 H2AC7 TNIP1 GPRIN2 SLITRK5 PRPF4 UST FANCD2 UGT2A1 MEPE ST8SIA2 KIF6 GOLGA2 COL6A6 MUC4 PALM3 PSG11 H2AC12 LILRA4 MS4A14 CYP2C8 TNRC6C USP35 ISCU FLII NR4A3 HBD TASOR2 RBM11 CPVL SNX25 SMIM19 OR13C9 ASIC2 EHBP1 FAM131C RETSAT LRP2 STX7 OPN1LW DEXI ACTR8 IL25 IL34 VWA2 TIAM2 TMED5 SIRPB1 OR4A5 MTBP MTCL1 KRT76 ACAA2 MYO15A PALD1 SYNE2 PLK4 ZNF469 HEPH LRIG1 NFE2L1 DIAPH3 EDN1 ATP10A HSPG2 PVRIG CLPSL2 PUS3 OCEL1 MIA3 WASHC2A ERAP2 LECT2 FCHO1 ITGB5 CISD3 POU6F2 GPATCH2L TRIL OR2T29 TBC1D17 CBY3 CYP2B6 CLSTN3 MTDH SLC2A8 ARHGAP22 PER1 KRTAP10-7 TCIRG1 PLEC SEPTIN14 WSCD1 HELZ CCDC166 ART1 SCNN1A KLK10 CDC6 KIF13A ADCY4 POLRMT SORL1 TRPM6 THBS2 PDPR CELSR1 ABCA12 ILK AQP7 SCAMP1 TCEA2 GPAM RWDD4 ZNF230 FBXW10 KRT75 GZMH HMOX2 LAIR1 CD177 NBPF10 MAP1A FAT4 FMNL2 UROC1 PTPRG SLC4A3 BCAM EXD1 NFIC ERICH3 USP6 CLEC4C SIGLEC10 RPS6KA3 OR11H1 NDUFB10 FRG1 RGP1 FCGBP SVEP1 DYSF PAPLN ERICH6B AHNAK EVA1A HOXA4 FCAMR SLC16A5 SACK1H NAV1 KMT2A CD163L1 ITIH4 SLC13A4 PCDH11X ABCA13 NPFFR1 DNAH5 GNL2 A2M PRKAG2 TUT1 LMNTD2 H4C13 ZNF274 NFKBIE FAM81A RLF TKT MCF2L GPR78 IRX3 TMEM232 TMEM132C FAM181B NUTM2F MADCAM1 SAP130 DAGLB ANGPT1 DNASE1 DNAI1 OR5K1 CPN2 DNAH8 AGAP4 GLYATL1 PROX2 SPATA21 TBL2 CRIP2 IARS2 PIWIL4 BSN CFAP184 EPS8 MAP2 HAGH PCDHA11 ZNF543 FOXQ1 CPA3 MIEF1 PER2 GPR62 DEF6 SGPP2 SGO1 PHKA2 SNAPC4 VCAN OR3A3 UGGT1 IL23R GSTM5 SIAE EPHB6 HNMT EIF3F AHI1 MMRN1 OSTM1 COX4I2 FUT5 ATP8A1 CBLC THAP8 MAP3K19 CLDN18 ZCCHC14 DNAJC1 SATB1 TEX26 OR5P3 ALPP ABCC5 MGARP VCX3A YTHDC2 PDILT ITGAE ADCY9 OR5AK2 ANKRD37 PFKP LRRC37B LDLR SLC16A8 DSPP RFLNB CCNG2 ENOSF1 STRBP CALR3 HOMEZ VIPR1 SPATC1L CIDEC CYP2D6 CLN3 AFG1L FAM151A PTRH2 MYCBPAP DNAH1 EGF CEP63 PTX4 FYN C16orf96 FOLH1 TFF1 PANX2 GRK5 ERN2 OLFML2B MAP3K11 HELZ2 CYP11B2 SLC12A8 CYP2W1 BAIAP3 COL5A2 FLVCR1 KATNIP HRG NPSR1 UGT2B28 OR2T12 MDGA1 PARP14 PRAMEF1 KRTAP4-5 SEC16B IL17RB NAGPA FMN1 SLC24A4 FCHSD1 STK35 KIAA0319 MICAL2 PFKM AOX1 OR56A1 THAP2 PCLO IRF7 RGMB IGLL1 DHX38 RAD23A MYH10 NUGGC GLTPD2 PCDHA8 CD79A KRT33B GIN1 HGFAC LDHA UHRF1 TNK2 ZNF844 TESK2 PRSS36 LEFTY1 STEAP1B HOXD13 OR4A16 KLF4 CEP290 MST1 KMT2C SPDYE5 TPRA1 KRTAP9-1 RSF1 OR8B4 TUBA3C ZNF646 AGPAT3 PPP6R2 DEPDC7 DMBT1 ZNF416 COL23A1 XIRP1 ZNF780B ZNF841 IQUB ALMS1 PLCL2 IGSF22 NLRP1 TLN2 PKD1 MC5R SPPL2B ZNF764 SPATA31D1 GPATCH8 FANCA CNTNAP3 CCSER1 MROH9 CDH15 OR4Q3 SLC35F3 EPHA5 IP6K3 TUBB1 POTEF SPATA31A6 NES SLIT1 ITGA1 ABCA1 PTPRD ZNF236 PEX3 ZNF473 PSG5 ITGB6 HIVEP3 RASA4 GBP1 SPAG11B NDUFS2 GIMAP2 CACNA1G MDN1 PCDHB7 PRSS53 CCDC30 SAXO6 SPATA31F1 RBMX TOX3 SYN2 CDH9 UCKL1 LCE1D IL18BP LRGUK PLPPR2 UNC5B UNC80 FAT1 FRAS1 PCDHB4 OR7A10 TEDC2 WDR36 ADAMTS17 CLEC1A SMC4 SAMD9 SNED1 AVIL TULP4 ACCSL HKDC1 USF3 ANKFN1 CNTROB OR10G2 SYNPO2L TSSK1B RBM23 OR8H3 PABPC3 ACHE NSMAF TP53BP1 IFNA17 GCFC2 PCDHB10 USP17L7 IL36R CCDC121 STARD3NL OR2F2 PKD1L1 OR8J3 AK9 CR1 NHSL3 KLK14 ZNF484 FBXO44 MAP1B LAMC3 EPRS1 SCRIB INF2 PSG7 DVL1 POM121 RNF167 WDR18 RGPD3 POM121C SPATA31C1 TEKT3 PDCD11 ENTREP2 SPRY1 OR10G9 KRT2 S100A12 ATE1 ERCC6 ZDHHC11 TPSB2 JPT1 FILIP1 DHX58 NUTM1 RFPL2 MAL C6orf132 FKBP9 ERMP1 OTOF RGS7BP MYH11 STAU2 AIF1L STAT2 FAM234A NUTM2D RAD9B SHMT1 OPN1SW ANKRD13A TCN2 HEXD ST3GAL3 ALX4 ZNF556 SH3RF2 OR52I1 TMPRSS11A ADRA2B RSPH14 GNAS BLVRB SCN9A ZNF81 SPHK1 MUC6 PCNX3 ENTPD1 SGSM1 CHD5 ST6GALNAC2 CRACD MYH7 MKX LBP MYH6 LTBP4 KNG1 CSPG4 SLC5A4 CD24 PATE1 SHANK2 HEPHL1 ZC3H10 IZUMO4 POM121L2 ZDHHC20 GIMAP6 SLC5A11 CD8B ECE2 BBS4 TSHZ1 EPPK1 PSG3 LGALS3BP ZNF208 DGLUCY TPCN1 USP42 NAA25 ZNF98 SUPT20HL2 NOTCH1 FUNDC2 ZNF595 EDNRB SKA3 CHAT LILRB5 KIF5B ZNF212 PCNT COL4A1 ITPRIP SPATA16 EIF4A2 NEK1 NIBAN1 ZNF423 C8G GALNT11 P2RX1 PRIM2 TYRO3 OR8G5 USP17L2 MUS81 MIA2 UMODL1 MBD4 MYT1 C22orf42 SHARPIN MAP3K5 PLA2G4C UBE3D LILRA1 RTEL1 PLEKHH3 IFNA10 ELFN1 ROBO3 PDE4DIP HPGD ENTPD5 SFXN1 TRIM49 IQCN CABIN1 DNAAF9 KRT32 CEP250 HMOX1 MEGF8 ROS1 PATJ TRPC1 PCDH20 ADPRHL1 ANKLE1 GIT2 ULK2 OR10G7 NCKAP1L LYST SOCS2 TBCK OR6M1 MOB3C CELA1 TNFRSF9 OVCH2 SYNJ2 CACNA1H ICAM1 OR13G1 LMNA ATG2B ASTE1 HLA-DQB1 TLX2 FOXK2 PCARE STXBP6 NHSL1 CYP2E1 SULT1B1 ALCAM NAALADL2 USP10 KREMEN1 ABCC1 FFAR3 BNIPL ABHD12 TNIP2 PFKFB1 MINAR1 RIMOC1 CHRNE TRIM16 TARP ARHGEF10 UNC45B REST KRT6C TEKT1 ANO1 TAF6L PKM SYNE1 CLSTN2 WHAMM FAM135B RTN3 ZNF705A C1QTNF9B UPK3B ATR TOGARAM2 AGBL3 SLX9 ARHGEF12 ITGB4 FHDC1 TBL3 TMED6 CD1B EVPL TMED9 BBX ST14 QRICH2 MYO19 LCE1A TLE2 COL6A2 GSPT1 LIMS1 PLPP4 KCNN2 PRAMEF4 BLTP2 COL22A1 CD248 NOTO ZNF85 ZNF217 FAN1 ESPNL IRGM SIN3B SLC7A7 PI4KB UNC45A PHGR1 ADCY7 OR4X1 OR8G1 ZNF250 FKBP15 PKD2L2 GLYR1 PLXNC1 FAM86B2 PDGFRB KIAA1328 ADSS1 CES3 GNPTG TENM4 MAP1S KRTAP4-8 ZNF585B PARM1 F5 ZNF181 SSH2 NUMA1 FZD5 RIPOR2 NT5DC2 C1QTNF9 WNT8B BIRC3 CLEC16A HIC2 OR2T8 PCDHGC4 USP13 SEMA5A SLC5A12 SEPTIN9 LIAT1 TJP1 EPDR1 KRTAP4-4 TRPC6 CLUL1 TRPC4 NICOL1 LCE4A RNF31 QTGAL ATG9A CDC42EP1 CDRT15 CLASP1 HEATR1 RBMXL1 ZEB1 AFG2A APOBEC3D OR6T1 SLC18A3 SCAF11 SLFN13 DCLK2 LCN15 CACHD1 UGT2B11 TAAR9 ZNF729 ADAMTS7 WFDC1 UBR1 FAM120B TIMM23 SRPX DCLK1 RO60 DOT1L SIGLEC12 SEMG1 PTCRA ZNF695 LNPEP CGAS NEFH FAM174A CHMP4C SPOCK1 COL5A3 PPP1R15B SBK1 NDUFA10 FBXL6 PRDM16 ATP13A2 SCOC FLG LGALS9B CYP2F1 CLIP1 FLNB SLC35E3 MNS1 MUC5B BOD1L1 MUC17 ZNF628 CTU1 MYADML2 PEAK1 SH2D3C HACL2 CLDN5 SYTL2 SEMA3F OR2A7 OR4C46 EFHC1 UPF3A NOP53 AGAP6 FAM25A XKR3 NOX5 ACP2 ADAM30 RSKR CASP12 TPSD1 NACAD POTEC RAPGEF6 FAABTP NPEPPS MYO5B ANKRD12 ZFX TAS2R43 ASB15 GXYLT1 ZNF354C TRAP1 HAUS6 RELT HACL1 HNF1A FRMD4B CAPZA1 COPS7B OBSL1 HRNR ZNF358 KRT37 NLGN2 CACNA1A CEACAM18 PLK5 JADE3 GIPC1 GOLGA4 BIRC2 PXMP2 SIGLEC6 TAS2R31 NID1 DYNC2H1 ANO7 BMPER POLR1F PYDC2 HERC6 ZCCHC2 OR52N2 LILRA6 ZNF879 RAPGEF3 RIMKLA SMO SORBS1 DNAH17 TRAPPC12 NOD1 AHR PRB4 LAMA5 KISS1 ZNF546 OR2L13 LGALS9C AADACL4 KRT81 OR4K15 CLCN1 MAGEC1 IL6ST SVIL STX8 PLEKHF1 SYTL5 CUL9 DRC12 BMP10 TEKT2 GRIN3B WDR43 TNS2 MROH8 BTBD19 EFCAB6 MSH6 IGFN1 KCNK1 PLD4 KRT27 CCDC38 DLC1 PRMT3 IGSF10 VAPA BBS2 ZNF544 ZNF611 PCDHB15 ADRB2 HHIP CIT LTF DDX54 HELB MAP3K9 PODNL1 TIMM17A TRIM64C ZNF626 CRPPA GTSF1L FAM124B R3HDM1 ZNF417 WDR62 SZT2 OR2L3 MED16 TAS2R14 THNSL1 PRR22 KAT6B MKI67 APOBEC3B MYLK3 CD109 NBPF14 RGPD4 SLC52A1 MRTFA SLC12A4 TUBGCP6 ANKRD11 SF3B3 TMEM8B ARRDC2 SREK1 PDIA2 POLN PKHD1L1 TTK MICAL3 SCUBE1 DAPL1 CRB2 MMRN2 DRD5 LRRK2 BRDT RNF10 KRT33A POM121L12 ZFPM1 PTH2R TCOF1 ZNF792 RPUSD1 PMFBP1
